Paper: PMC12542073 (part 3 of 3)
Source: Rummagene, which extracts columns of genes from supplementary tables. Genes are given as human symbols even where the study used another organism, and not in the table's order.

Column: 40959_2025_387_MOESM13_ESM.xlsx-Common_genes-Genes_obtained_from_mirnet_for_common_cimiRNA
Genes (1603): A1CF, AAK1, ABCA1, ABCA3, ABCC9, ABCG2, ABCG8, ABHD15, ABHD18, ABHD2, ABI2, ABL2, ACACA, ACADSB, ACAP2, ACBD3, ACBD5, ACER2, ACOT2, ACOT9, ACOX1, ACSL1, ACSL4, ACTR2, ACVR1B, ADAR, ADARB1, ADAT2, ADD1, ADGRE2, ADGRL3, ADPRHL1, ADSS2, AFF1, AFF4, AGBL2, AGFG2, AGMAT, AGO1, AGO3, AGO4, AGTR2, AK1, AK4, AKAP11, AKIRIN2, AKR1B10, AKR7A2, AKT1S1, AKTIP, ALAD, ALDH18A1, ALDH9A1, AMD1, ANKFY1, ANKH, ANKIB1, ANKRD12, ANKRD13C, ANKRD27, ANKRD33B, ANKRD50, ANKRD52, ANKS4B, AP1G1, AP3D1, AP3S2, APC, APEX1, APOH, APP, ARAP2, ARCN1, ARF4, ARFGEF2, ARHGAP1, ARHGAP10, ARHGAP12, ARHGAP35, ARHGAP42, ARHGAP5, ARHGEF18, ARHGEF7, ARID4B, ARIH1, ARK2N, ARL1, ARL10, ARL14EP, ARL15, ARL5B, ARL6IP6, ARL9, ARPC2, ARSJ, ASB1, ASB16, ASH1L, ASNS, ASPNAT, ATAD2, ATAT1, ATF3, ATF5, ATG14, ATG16L1, ATG2A, ATG2B, ATG9A, ATL3, ATP1B3, ATP2A2, ATP2B1, ATP5F1B, ATP6V0E1, ATP8B2, ATRX, ATXN1, ATXN3, ATXN7, ATXN7L3B, AZIN1, B2M, B4GALT2, BACE1, BACH1, BAGE5, BAK1, BAMBI, BAZ2A, BBX, BCAS4, BCL2, BCL2L11, BCL2L2, BCLAF1, BHMT2, BICD2, BKGD, BLOC1S3, BLTP2, BLVRA, BMAL1, BMP2, BMP8A, BMP8B, BMPR2, BNIP2, BOD1, BRCA2, BRI3BP, BRMS1L, BSCL2, BTBD2, BTBD7, BTF3L4, BTG2, BTG3, BTN3A1, BTN3A2, BTN3A3, BZW1, C11orf16, C11orf68, C14orf119, C15orf40, C17orf75, C18orf32, C1orf50, C2, C2orf69, C3orf38, C4BPB, C5orf24, C6orf120, C9orf40, C9orf72, C9orf78, CA5B, CABLES1, CADM2, CALCOCO2, CALM1, CAMK2N2, CAMTA1, CANX, CAP1, CAPN15, CAPRIN2, CAPZA2, CASP2, CAV1, CAVIN1, CBL, CBX1, CBX5, CBX8, CBY1, CCDC125, CCDC137, CCDC198, CCDC30, CCDC47, CCDC6, CCDC71L, CCDC88C, CCL1, CCL5, CCN1, CCNB1, CCND1, CCND2, CCNG1, CCNJ, CCNT2, CCP110, CCSER2, CCT6A, CD28, CD47, CDC14B, CDC25C, CDC6, CDCA4, CDIN1, CDIPT, CDK16, CDK19, CDKN1A, CDKN1B, CDT1, CENPQ, CEP104, CEP120, CEP170, CEP192, CEP20, CEP43, CEP57, CEP72, CEP97, CERCAM, CERS2, CETN2, CFL2, CHAF1A, CHD4, CHD9, CHIC1, CHRNA6, CHST14, CHSY1, CHTF8, CHURC1, CIT, CKAP2, CLDN12, CLEC12B, CLEC4D, CLIC4, CLIP4, CLOCK, CLPTM1, CLTA, CLU, CMPK1, CMTR2, CNEP1R1, CNIH4, CNKSR3, CNN3, CNOT4, CNOT6L, CNOT7, COA1, COIL, COPA, COPG1, COPS3, COX19, COX5A, COX6B1, COX7B, CPE, CPEB2, CPOX, CPS1, CPSF1, CPT1A, CRCP, CREB1, CREB3L2, CRH, CRIM1, CRISPLD2, CRK, CROT, CRTC3, CRY2, CSDE1, CSNK1A1, CSNK1G3, CSRP2, CTNNB1, CTR9, CTSA, CTSS, CUL5, CXorf38, CYB5A, CYBRD1, CYCS, CYLD, CYP7B1, DAG1, DAPK3, DCAF1, DCAF12, DCAF8, DCBLD2, DCPH1, DCTN4, DCTN5, DCTN6, DCTPP1, DCUN1D4, DDHD1, DDI2, DDX17, DDX39B, DDX5, DEGS1, DENND11, DENND5B, DEPDC1, DHODH, DHX33, DIAPH2, DIP2A, DIS3L, DLC1, DLG5, DNAAF10, DNAJB13, DNAJB4, DNAJB6, DNAJB9, DNAJC10, DNAJC27, DNAJC28, DNAL1, DNM1L, DNMBP, DNMT1, DNTTIP2, DOCK10, DOCK6, DORIP1, DPP9, DPY19L4, DPYSL2, DRAXIN, DSPP, DSTYK, DTD1, DTX2, DUSP18, DUSP2, DYNC1LI2, DYRK2, DYRK3, E2F1, E2F2, E2F3, E2F5, EARS2, ECI1, ECT2, EDEM3, EEA1, EEF1A1, EEF2K, EEIG1, EFCAB11, EFCAB14, EFHC1, EGLN3, EGR2, EHMT2, EIF2B2, EIF2S1, EIF4A2, EIF4G2, EIF4G3, EIF4H, EIF5, EIF5A2, EIF5AL1, ELAVL2, ELK4, ELL2, ELMO2, ELOC, ELP2, EMC1, EML4, EMSY, ENAH, ENPP5, ENTPD1, ENTPD4, ENTPD7, ENTR1, EPAS1, EPB41L2, EPB41L5, EPHA4, EPM2AIP1, EPS15L1, ERAP1, ERCC2, EREG, ERGIC2, ERLIN1, ESR1, ESR2, ETF1, ETNK2, ETV1, EVI2B, EXO5, EZH1, F2R, F2RL1, F2RL3, F3, FAABTP, FAAP24, FAF2, FAHD1, FAM117B, FAM177A1, FAM209A, FAM222B, FAM241A, FAM89A, FAM8A1, FANCA, FAS, FASN, FAXC, FBL, FBXL5, FBXL7, FBXO10, FBXO21, FBXO28, FBXO3, FBXO31, FBXO48, FCHO2, FEM1A, FEM1B, FEM1C, FER, FEZ2, FGF7, FHDC1, FHIP2A, FHL3, FICD, FJX1, FKBP14, FLNA, FLVCR1, FMNL2, FMNL3, FNBP1L, FNDC3A, FOXC1, FOXJ2, FOXJ3, FOXK1, FOXK2, FOXQ1, FOXRED2, FREM1, FRMD6, FRS2, FTH1, FXR2, FXYD5, FYCO1, FYRD1, FZD7, FZD9, GAB1, GABBR1, GABPB1, GAK, GANAB, GAPDH, GATA6, GATAD1, GBF1, GBP3, GDAP1, GDF11, GDI2, GEMIN8, GFI1, GID4, GIGYF1, GINS2, GINS4, GJA1, GLCE, GLO1, GNAQ, GNAS, GNB1, GNB2, GNB5, GNPTAB, GNS, GOLGA1, GOLGA2, GOLGA5, GOLT1B, GPAM, GPATCH11, GPC4, GPD1L, GPI, GPM6A, GPN2, GPR137B, GPR155, GPR157, GPR183, GPRIN3, GRAMD1A, GRK3, GRK7, GRPEL2, GTF2H2C, GTF2H3, GTF2IRD2, GTF2IRD2B, H2AC17, H2AC18, H2AC25, H2BC11, H2BC5, H3-5, H3C15, H4C15, H4C3, H4C4, HAS2, HAUS2, HAUS8, HBP1, HDAC10, HECA, HECTD1, HEXIM1, HGS, HIF1A, HIF1AN, HIP1, HMBOX1, HMG20A, HMGA1, HMGA2, HMGB1, HMGB2, HMGB3, HNRNPR, HNRNPU, HOOK3, HOXA10, HOXA13, HOXA7, HOXA9, HOXD11, HS3ST1, HSBP1, HSD17B12, HSD17B4, HSFY2, HSP90AA1, HSPA1B, HSPA4L, HSPA8, HSPB2, HTT, HUWE1, HYCC2, HYPK, ICA1L, ICAM1, ICMT, IER3, IFNAR1, IFNAR2, IFT38, IFTAP, IGFBP3, IGFBP5, IKZF5, IL17RC, IL1A, IL6, IL6ST, ILF3, IMMT, INCENP, INPP5A, INPP5F, INSIG1, INSIG2, INTS3, INTS7, IP6K1, IPMK, IQSEC1, IRAK1, IRAK4, IRF1, IRF2, IRF2BP1, ISCA2, ISOC1, ISY1, ITCH, ITGA2, ITGAV, ITGB1, ITGB8, ITPKB, JAK1, JPT1, KANSL1, KAT2A, KAT2B, KAT7, KATNAL1, KBTBD2, KCNA7, KCNB1, KCND3, KCNJ8, KCNK6, KCNMA1, KCNMB1, KCTD12, KCTD7, KDM4A, KDM4D, KDM6B, KIAA0232, KIAA0513, KIAA1191, KIF1A, KIF23, KIF26B, KIF2C, KIF5A, KIF5B, KIF5C, KIF6, KIT, KLF10, KLF3, KLF6, KLHL15, KLHL20, KLHL27, KLHL28, KLHL36, KLRD1, KMT2A, KMT2B, KMT5B, KPNA2, KPNA6, KRT10, KRTAP4-5, L2HGDH, LAMC1, LAMTOR1, LAPTM4A, LARP1, LAS1L, LASP1, LCOR, LDHB, LDHD, LDLR, LEPROT, LGR5, LGSN, LIAS, LIMA1, LIMK1, LLPH, LOX, LPAR2, LPGAT1, LPIN1, LPP, LRIF1, LRP12, LRPAP1, LRRC32, LRRC58, LRRC59, LRRD1, LSM14A, LSM3, LUZP2, LY6G5B, LYPD6, LYRM4, LYSMD3, LZIC, M6PR, MAD1L1, MAGOHB, MAK16, MALT1, MAN1A2, MAN1C1, MAN2B2, MANBAL, MANEAL, MAP2K3, MAP3K12, MAP3K14, MAP3K2, MAP3K3, MAP3K5, MAP3K8, MAP3K9, MAP7, MAPK1, MAPK14, MAPK9, MAPKAPK5, MAPRE3, MARCKS, MASTL, MAVS, MBD6, MBNL1, MCC, MCFD2, MCL1, MDK, MDM2, MECP2, MED12, MED13, MED16, MED17, MED18, MEF2D, MELK, MEN1, MESP2, METTL22, METTL8, MFHAS1, MFN1, MFN2, MFSD2A, MFSD8, MGLL, MICB, MICOS10-NBL1, MIDEAS, MIDN, MIMS1, MINK1, MIXL1, MKI67, MKLN1, MKNK2, MKRN1, MLLT1, MLXIP, MMD, MMGT1, MMP2, MNT, MOB1B, MON1B, MORC1, MORF4L1, MORF4L2, MOSMO, MPHOSPH8, MPLKIP, MPPE1, MRFAP1, MRGPRX1, MROH7, MRPL13, MRPL40, MRPS10, MRPS6, MRS2, MSANTD4, MSH3, MSMO1, MT-ATP6, MT-CO2, MT-ND2, MT-ND4, MTCH1, MTF1, MTFR1, MTMR3, MTMR9, MTPAP, MTRF1L, MTRFR, MTUS1, MUC17, MUC21, MXI1, MYC, MYCBP2, MYH9, MYLIP, MYLK3, MYO1D, MYO1F, MYPN, N4BP1, N4BP2L2, NAA50, NABP1, NACC2, NAGK, NAP1L1, NAP1L2, NAPEPLD, NARS1, NAXE, NBL1, NBPF3, NBR1, NCAPD2, NCK2, NCKAP1, NCOA3, NCOR2, NEFH, NEK8, NETO2, NFAT5, NFATC2IP, NFIB, NFKBIB, NHLRC3, NIBAN1, NIN, NIPA1, NKIRAS1, NME6, NOC2L, NONO, NOTCH2, NPAS2, NPAS3, NPAT, NPNT, NR2C1, NR2C2, NR2F6, NR3C1, NRAS, NRBP1, NRIP3, NSD2, NSFL1C, NTN4, NUCKS1, NUDT21, NUDT3, NUDT8, NUFIP2, NUGGC, NUP188, NUP214, NUP35, NUP98, OCIAD1, OCRL, OFD1, OGA, OLAH, OPTN, ORAI1, ORAI2, ORMDL3, OSBP, OSTM1, OTUD4, OXR1, P3H4, PAFAH1B1, PAIP1, PAK6, PANK3, PAQR5, PARD3, PARD6B, PARP2, PBXIP1, PCBP2, PCDHB14, PCDHGA10, PCDHGA2, PCGF5, PCLAF, PCMTD1, PCMTD2, PCNX1, PCNX2, PCNX4, PDE4C, PDGFB, PDHB, PDLIM5, PDLIM7, PDPK1, PDRG1, PDSS2, PDZD11, PEA15, PEAK1, PELI1, PER1, PEX26, PFKFB2, PFKP, PGAM1, PGK1, PGM2L1, PHAF1, PHC1, PHF12, PHF6, PHF8, PHLPP1, PHLPP2, PHTF2, PHYH, PIGO, PIGS, PIK3CA, PIK3CG, PIP4K2A, PIP4K2C, PITPNA, PITPNC1, PIWIL2, PKD1, PKD2, PKMYT1, PKNOX1, PLAG1, PLAGL2, PLEKHM1, PLEKHM3, PLEKHO2, PLRG1, PLS1, PLXNA1, PMAIP1, PNO1, PNPLA4, PNRC1, POFUT1, POFUT3, POGK, POGZ, POLI, POLM, POLQ, POLR1B, POLR3A, POLR3F, POLR3G, PPAN, PPARG, PPFIA1, PPIL4, PPP1CA, PPP1R12B, PPP1R14C, PPP1R15A, PPP1R15B, PPP1R2, PPP1R3B, PPP2R1A, PPP2R2A, PPP2R2C, PPP3R1, PPP6C, PPP6R3, PRICKLE1, PRICKLE4, PRIM1, PRKACB, PRKAR1A, PRKCA, PRKCB, PRKD3, PRKG1, PRNP, PROM1, PRPF38B, PRPF4, PRPF8, PRR14L, PRRC2C, PRRG1, PRRG4, PRXL2A, PSD3, PSMB5, PSMD11, PSMD12, PSMD2, PSME4, PSTK, PTBP1, PTEN, PTGER4, PTGES3, PTGFRN, PTGIS, PTP4A1, PTPDC1, PTPN23, PTPN4, PTPRJ, PTPRO, PTPRS, PTTG1, PUDP, PUM1, PURA, PURB, PVR, PXK, PYGB, QKI, QRFPR, QSOX1, RAB10, RAB11FIP1, RAB12, RAB22A, RAB23, RAB2A, RAB30, RAB39A, RAB3IP, RAB42, RAB5B, RABEP1, RABGAP1L, RAC1, RACGAP1, RAD21, RAD51, RALGAPA1, RAN, RANGAP1, RAP2C, RAPGEF4, RB1, RB1CC1, RBBP7, RBL1, RBL2, RBM10, RBM12B, RBM20, RBM27, RBM41, RBM5, RCCD1, REEP3, REEP5, RESF1, REST, REV1, RFC3, RFK, RFXANK, RFXAP, RGL2, RGMB, RGS5, RHOC, RICTOR, RIPOR1, RLF, RLIM, RMDN1, RMND1, RNASEH1, RND3, RNF115, RNF145, RNF146, RNF170, RNF19B, RNF20, RNF216, RNF34, RNF38, RNGTT, RO60, ROCK2, RORA, RPA2, RPE, RPF2, RPL14, RPL17, RPL17-C18orf32, RPL18A, RPL21, RPL30, RPL31, RPL37, RPL7, RPRD1A, RPRD2, RPS10, RPS15A, RPS19, RPS27, RPS27A, RPS6KA5, RPSA, RRAGD, RRAS2, RRM2, RRM2B, RRN3, RSRP1, RTCA, RTF2, RTL8A, RTL8C, RTN2, RTN3, RTTN, RUFY2, RUNDC1, RUNX1, RUNX3, RYR2, S100A11, SACK1D, SACS, SALL3, SAMD12, SAMD8, SAMD9L, SAMTOR, SANBR, SARAF, SCAMP1, SCAMP2, SCAMP5, SCD, SCYL3, SDHA, SEC16A, SEC23A, SECISBP2, SELE, SELENBP1, SEMA4B, SEMA7A, SENP1, SERF1A, SERF1B, SERF2, SERINC1, SERPINA4, SERPINH1, SESN1, SESN2, SESN3, SF3B3, SGMS1, SGPL1, SGTB, SH2D1A, SH3BP5, SH3GLB1, SH3GLB2, SHOC2, SIGLEC10, SIK1, SIK2, SIKE1, SIPA1L3, SIRPA, SKI, SKIL, SKP2, SLAIN2, SLC12A6, SLC16A2, SLC16A9, SLC17A5, SLC1A5, SLC22A23, SLC25A13, SLC25A28, SLC25A3, SLC25A33, SLC25A37, SLC25A44, SLC25A46, SLC28A1, SLC30A1, SLC30A6, SLC30A7, SLC35E1, SLC35E2B, SLC35F5, SLC35F6, SLC37A3, SLC39A9, SLC4A7, SLC5A3, SLC60A2, SLC6A4, SLC7A11, SLC7A9, SLCO5A1, SLK, SMAD3, SMAD4, SMAD5, SMAD6, SMAD7, SMG1, SMIM13, SMIM15, SMOC1, SMURF1, SNAP47, SNTB2, SNTN, SOCS5, SOCS6, SOCS7, SOD2, SON, SORCS2, SOX4, SP2, SP4, SPCS1, SPIB, SPMIP4, SPOPL, SPPL2A, SPPL3, SPRED1, SPTLC2, SQSTM1, SRCAP, SREK1IP1, SRRD, SRSF2, SS18, SSH2, SSRP1, SSX2IP, STAC2, STAM, STAT3, STIL, STK11, STK11IP, STK17B, STRBP, STRN3, STX2, STX4, STX6, SUCO, SUGP1, SUOX, SURF4, SUSD6, SYNDIG1, SYNJ2BP, SYNPO2L, SYPL1, SYT4, TAB2, TADA2B, TAF9B, TANC1, TAOK1, TAS2R7, TASOR2, TAX1BP1, TBC1D13, TBC1D15, TBC1D17, TBC1D2, TBL1XR1, TBX4, TCEA1, TCEA2, TCEAL1, TCF3, TCF4, TCF7L2, TDRD3, TEFM, TENT4A, TENT4B, TENT5C, TET3, TFAM, TFG, TGFB1, TGFBR1, TGFBR2, TGOLN2, THBS1, THBS4, THEM4, TIFA, TIMM17A, TIMP2, TIMP3, TIPARP, TIPE1, TJP1, TLCD3A, TLCD5, TLR7, TM4SF5, TMBIM6, TMED10, TMED4, TMED7, TMEM100, TMEM101, TMEM123, TMEM127, TMEM131L, TMEM134, TMEM138, TMEM165, TMEM167A, TMEM196, TMEM200C, TMEM209, TMEM242, TMEM245, TMEM267, TMEM38A, TMEM59, TMEM64, TMEM67, TMEM9, TMEM97, TMEM9B, TMOD3, TMSB10, TMTC3, TMTC4, TMX3, TMX4, TNF, TNFAIP1, TNFRSF10B, TNFRSF21, TNFSF12, TNIP3, TNKS, TNKS2, TNPO1, TNPO3, TNRC18, TNRC6A, TNRC6B, TOB1, TOMM20, TOPORS, TOR1AIP2, TP53, TP53INP1, TPK1, TPM4, TPRG1L, TPSG1, TRA2B, TRAF3IP2, TRAP1, TRAPPC10, TRAPPC14, TRAPPC2, TRIM11, TRIM32, TRIM36, TRIM37, TRIM44, TRIM65, TRIM71, TRIM8, TRIOBP, TRIP10, TRRAP, TRUB1, TSC2, TSEN34, TSG101, TSKU, TSLIG3A, TSPAN6, TSPYL1, TSR1, TTC9, TTPAL, TUBAL3, TUBB, TUBB4B, TUT1, TWF1, TWSG1, TXK, TXLNA, TXNIP, U2SURP, UBC, UBE2C, UBE2Q2, UBE2S, UBE2V2, UBE2W, UBE3C, UBE4A, UBFD1, UBOX5, UBR5, UBXN2A, UCK2, UEVLD, UGCG, UGT2B17, ULK1, UNK, UQCRC1, UQCRFS1, USP10, USP16, USP28, USP3, USP32, USP37, USP38, USP48, USP6NL, UXS1, VAPB, VCPKMT, VDAC1, VEZF1, VLDLR, VPS13C, VPS26A, VPS50, VPS52, VPS53, VSIG1, VTI1A, WAC, WASL, WBP4, WDR1, WDR37, WDR53, WDR73, WDR82, WDR89, WEE1, WHAMM, WIPF2, WIZ, WNK3, WSB1, WWC1, XIAP, XIRP2, XRCC1, XTBD1, XYLT2, YBX1, YES1, YIPF4, YOD1, YTHDC1, YWHAE, YWHAH, YWHAZ, ZBED1, ZBED3, ZBTB18, ZBTB25, ZBTB33, ZBTB37, ZBTB4, ZBTB5, ZBTB6, ZBTB7A, ZBTB9, ZC3H12C, ZC3H18, ZCCHC14, ZDHHC20, ZFP36L2, ZFPM1, ZFX, ZFYVE21, ZFYVE26, ZFYVE9, ZIK1, ZMAT3, ZMYM1, ZMYND8, ZNF107, ZNF12, ZNF174, ZNF180, ZNF202, ZNF217, ZNF236, ZNF24, ZNF264, ZNF280B, ZNF280C, ZNF331, ZNF347, ZNF35, ZNF354B, ZNF385A, ZNF398, ZNF417, ZNF426, ZNF446, ZNF454, ZNF460, ZNF473, ZNF507, ZNF514, ZNF529, ZNF532, ZNF578, ZNF597, ZNF598, ZNF608, ZNF652, ZNF665, ZNF676, ZNF678, ZNF681, ZNF682, ZNF689, ZNF7, ZNF70, ZNF701, ZNF706, ZNF770, ZNF780A, ZNF785, ZNF786, ZNF800, ZNF805, ZNF93, ZNFX1, ZRANB1, ZSWIM3, ZYG11A
